Gene lists read by software from the paper's tables and supplementary files (Rummagene). Names were converted to human gene symbols, whatever the organism studied; row order is not kept.

Genes (410): ABCG2, ABI1, ABLIM1, ACADSB, ACP3, ACTA2, ACTN2, ADRB2, AFAP1, ALDH1A2, APBB1, APOL3, ARHGAP21, ARHGAP28, ARHGEF16, ARID5A, ARID5B, ARL5A, ASS1, ATP10D, ATP11B, ATP1B3, ATP7A, AVIL, B3GNT2, B3GNT3, B4GALNT4, BAALC, BBC3, BCAS4, BIK, BLNK, BMERB1, BMP7, BRIP1, BSCL2, BSG, C11orf68, C1D, C1orf21, C2orf69, C3orf38, C4orf33, CA9, CACHD1, CACNG4, CALCR, CAMK1D, CAMK2B, CAPSL, CASK, CCDC181, CCDC71L, CCN1, CCND2, CD1D, CD2AP, CD44, CD70, CDC42EP5, CDH4, CEACAM1, CFAP45, CHUK, CIMAP1C, CITED2, CLDN1, CLIP2, CLMN, CNTN1, CNTNAP1, COL6A1, COL6A2, COL9A2, CORO1A, CPA4, CPEB3, CPVL, CRACR2A, CREB5, CSF1, CSF2, CSMD3, CXCL2, CXCL3, CYP2S1, CYRIA, DAB2, DCAF12, DDIT3, DDX43, DFFB, DLG4, DLX4, DNAH2, DNER, DSC1, EAF2, EEA1, EEF1A2, EFHD2, EID2B, ELF1, ELF3, ELFN2, ENTPD3, EVA1A, FABP12, FABP6, FAM135A, FAM167A, FAM20C, FBXL16, FBXO25, FBXO3, FCRLA, FEM1B, FHOD1, FLNC, FMO4, FN1, FNDC4, FOLH1, FOSB, FOXA2, FSCN1, FSTL3, FSTL4, FTH1, FTL, FXYD5, FXYD6, FZD2, FZD4, GALE, GATA6, GATM, GBGT1, GDF15, GDPD5, GHR, GLIPR1, GMFB, GNAI1, GNG11, GPR137C, GPX1, GPX2, GRAMD2B, GREM1, GRINA, HABP4, HIGD1A, HLF, HOOK1, HOXB4, HOXB9, HRCT1, HSPB8, HTR1D, IFIT2, IFIT3, IFITM1, IFITM3, IFNLR1, IL18R1, IL24, IL31RA, INHBA, IQCB1, IRF1, IRX3, ISYNA1, ITGA5, ITGAV, ITGB2, ITPRID2, JAZF1, JMY, KAT2B, KCNN4, KCTD11, KCTD9, KIAA1217, KLF5, KLHL13, KLHL29, KLHL31, KLHL4, KRT8, KRTAP2-3, L1CAM, LARGE2, LDLRAD4, LGALS1, LIF, LMO1, LMO4, LMO7, LPAR2, LPIN2, LRG1, LRRC8B, LTBP3, LY6E, MAGI3, MAK, MAPK11, MAPK12, MATN2, MDFIC, MDK, MED24, MFSD1, MINDY2, MMP1, MMP10, MMUT, MOK, MYLK, MYO5B, NCKAP5L, NEK7, NEO1, NFE2L3, NFIL3, NFKBIE, NIPAL1, NLE1, NLRP1, NOL4L, NPR3, NPTX2, NREP, NRG2, NSMF, OASL, OBSCN, OCLN, OSBPL6, OSGIN2, P2RX4, P2RX5, PABPC4L, PAX9, PCDHAC2, PCDHB11, PCSK5, PDCD4, PDE4A, PELI2, PGAP6, PGF, PGGHG, PHTF2, PKIB, PKN1, PLD1, PLEKHA1, PNCK, PNPLA1, POU2F3, PPARG, PPP1R15A, PPP2R2B, PPP2R2C, PPP2R3A, PRKCG, PRRG4, PSMB10, PSMB9, PYROXD1, RAB15, RAB17, RAB20, RAB6B, RANBP9, RAPGEF4, RASA3, RASSF4, RAVER1, RB1, RCAN2, REEP1, RFX2, RFX5, RIMS2, RND1, RNF141, RNF168, RNLS, RRAD, RTL10, RUBCN, S1PR3, SAA2-SAA4, SAMD5, SASH1, SEC22A, SEMA7A, SERINC2, SERP1, SERPINA1, SERPINE2, SERPINF1, SESN3, SGPP1, SHC1, SIGIRR, SLAIN2, SLC10A6, SLC16A3, SLC46A1, SLC7A2, SLC9A2, SLC9A9, SLIT2, SLITRK6, SMAD9, SNAI2, SNX16, SNX9, SOCS3, SOX13, SPAG4, SPATA13, SPRY4, SPTSSB, SRPK2, SRPX2, SSBP2, ST3GAL1, ST3GAL6, STAU2, STEAP3, STK26, STRN, STRN3, STX1A, SUSD3, SYCP2, SYT1, TACC2, TAPBPL, TBC1D15, TBC1D23, TBL1X, TBX18, TCIM, TESK1, TET2, TGFBR2, THRB, TINAGL1, TLE6, TMCC1, TMCC3, TMED1, TMEM168, TMEM217, TMEM255B, TMEM41B, TMEM64, TNFAIP2, TNFRSF1B, TNIP1, TNIP2, TNNT1, TNS2, TOP1, TOPORS, TPM1, TPMT, TRIB2, TRIM59, TRPC4, TSC22D3, TSPAN1, TSPAN15, TSPAN7, TTC14, TUFT1, TXNDC16, UBAP1, UBASH3B, UBL3, UGT1A1, UGT1A6, UNC93B1, USP3, VCAN, VEGFC, VPS4B, WDR26, XKR9, ZBED2, ZDHHC20, ZDHHC21, ZDHHC6, ZHX1, ZNF273, ZNF319, ZNF365, ZNF404, ZNF430, ZNF518A, ZNF569, ZNF620, ZNF677, ZNF784
Column: 12964_2019_410_MOESM7_ESM.xlsx-DEGs-Unnamed_0; 12964_2019_410_MOESM7_ESM.xlsx-DEGs-Unnamed_8
Caption: However, 441 differentially expressed genes (DEGs) were identified between the two groups (Additional file **7**)  Excel file listing 441 differentially expressed genes (DEGs) of Abi1 KO RWPE cell lines. (XLSX 160 kb)

Genes (223): ABI1, ABLIM1, ACP3, ACTA2, ACTN2, ADRB2, AFAP1, ALDH1A2, APBB1, APOL3, ARHGAP21, ARHGAP28, ARHGEF16, ARID5B, ATP1B3, ATP7A, AVIL, B3GNT2, BBC3, BIK, BLNK, BMERB1, BMP7, BRIP1, BSCL2, BSG, CA9, CACNG4, CALCR, CAMK1D, CAMK2B, CASK, CCN1, CD1D, CD2AP, CD44, CD70, CDH4, CEACAM1, CHUK, CITED2, CLDN1, CLMN, CNTN1, CNTNAP1, COL6A1, COL6A2, COL9A2, CORO1A, CPEB3, CSF1, CSF2, CXCL2, CXCL3, DAB2, DDIT3, DLG4, DLX4, DNER, DSC1, EID2B, ELF1, ELF3, FCRLA, FEM1B, FLNC, FN1, FOXA2, FSCN1, FSTL3, FSTL4, FZD2, FZD4, GATA6, GATM, GDF15, GDPD5, GHR, GMFB, GNAI1, GPX1, GREM1, GRINA, HLF, HOOK1, HOXB4, HOXB9, IFIT2, IFIT3, IFITM1, IFITM3, IFNLR1, IL18R1, IL24, IL31RA, INHBA, IQCB1, IRF1, IRX3, ITGA5, ITGAV, ITGB2, JMY, KCNN4, KCTD11, KIAA1217, KLF5, KRT8, KRTAP2-3, L1CAM, LDLRAD4, LGALS1, LIF, LMO4, LRG1, LTBP3, MAGI3, MAK, MAPK11, MAPK12, MATN2, MDFIC, MDK, MED24, MMP1, MMP10, MMUT, MYLK, NEO1, NLE1, NPR3, NRG2, NSMF, OASL, OBSCN, OSGIN2, P2RX4, P2RX5, PAX9, PCDHAC2, PCDHB11, PCSK5, PDCD4, PDE4A, PELI2, PGF, PKN1, PLEKHA1, POU2F3, PPARG, PPP1R15A, PPP2R2B, PPP2R2C, PPP2R3A, PRKCG, PSMB10, PSMB9, RANBP9, RAPGEF4, RASA3, RB1, RCAN2, RFX2, RIMS2, RND1, RNF168, S1PR3, SASH1, SEMA7A, SERP1, SERPINE2, SERPINF1, SESN3, SHC1, SIGIRR, SLC16A3, SLIT2, SLITRK6, SMAD9, SNAI2, SOCS3, SOX13, SPAG4, SPATA13, SPRY4, SRPK2, SRPX2, STRN, STRN3, STX1A, SYCP2, SYT1, TACC2, TBC1D23, TBL1X, TBX18, TCIM, TET2, TGFBR2, THRB, TLE6, TMEM41B, TMEM64, TNFAIP2, TNFRSF1B, TNIP1, TNIP2, TOP1, TOPORS, TPM1, TRIB2, TRIM59, TRPC4, TUFT1, UBASH3B, UGT1A1, VCAN, VEGFC, ZDHHC21, ZHX1, ZNF365, ZNF430, ZNF784
Column: 12964_2019_410_MOESM7_ESM.xlsx-Tables-Unnamed_2

Genes (5): CEACAM1, FN1, ITGA5, ITGAV, SHC1
Column: 12964_2019_410_MOESM7_ESM.xlsx-Tables-Unnamed_15

Genes (23): ACTA2, ALDH1A2, ATP7A, CCN1, CITED2, DDIT3, FZD4, GATA6, GPX1, GREM1, HLF, KLF5, LIF, MYLK, PCSK5, PGF, SLIT2, SOCS3, SRPK2, SRPX2, TGFBR2, TNFAIP2, VEGFC
Column: 12964_2019_410_MOESM7_ESM.xlsx-Tables-Unnamed_16

Genes (8): ATP1B3, BSG, CD44, ITGB2, L1CAM, MMP1, SLC16A3, THRB
Column: 12964_2019_410_MOESM7_ESM.xlsx-Tables-Unnamed_17

Paper: PMC6749699
